Paper: PMC5859636
Gene lists read by software from the paper's tables and supplementary files (Rummagene). Names were converted to human gene symbols, whatever the organism studied; row order is not kept.

Column: 13071_2018_2790_MOESM1_ESM.xlsx-Sheet1-Chipmunks_ID
Caption: From March 20**1**  Table S1. Detailed information about each chipmunk. (XLSX 20 kb)
Genes (207): ABCB1, ACE, ACKR1, ADAM8, ALCAM, ALK, ANPEP, B3GAT1, BCAM, BSG, BST1, BTLA, C5AR1, CCR1, CCR2, CCR3, CCR4, CCR5, CCR6, CCR7, CD101, CD109, CD14, CD151, CD160, CD163, CD164, CD177, CD180, CD19, CD200, CD207, CD209, CD22, CD226, CD24, CD244, CD247, CD248, CD27, CD274, CD276, CD28, CD33, CD34, CD36, CD37, CD38, CD40, CD40LG, CD44, CD46, CD47, CD48, CD52, CD53, CD55, CD58, CD59, CD63, CD68, CD69, CD70, CD72, CD74, CD80, CD81, CD82, CD83, CD84, CD86, CD93, CD96, CD99, CDH5, CEACAM8, CR1, CR2, CSF1R, CSF2RA, CSF2RB, CSF3R, CTLA4, CXCR1, CXCR3, CXCR4, CXCR5, CXCR6, DDR1, DPP4, ENPEP, ENTPD1, F3, FAS, FASLG, FCAR, FCER2, FCGR1A, FLT3, FUT3, FUT4, GGT1, GYPC, HMMR, ICAM1, ICAM2, ICAM3, ICAM4, ICOS, ICOSLG, IFITM1, IFNGR1, IGF1R, IGF2R, IL10RA, IL12RB1, IL15RA, IL17RA, IL2RB, IL2RG, IL3RA, IL4R, IL5RA, IL6R, IL6ST, IL7R, IL9R, INSR, ITGA2B, ITGAE, ITGAV, ITGB1, ITGB2, ITGB3, ITGB4, KEL, KIT, KLRB1, KLRD1, L1CAM, LAG3, LAMP3, LIFR, LILRA5, LRP1, LY9, MCAM, MELTF, MME, MPL, MRC1, MSR1, MST1R, MUC1, NCAM1, NECTIN1, NECTIN2, NECTIN3, NGFR, NT5E, PDCD1, PDCD1LG2, PECAM1, PLAUR, PLXNC1, PRNP, PROM1, PTPRC, PTPRJ, PVR, RHAG, SDC1, SELP, SELPLG, SEMA4D, SEMA7A, SIGLEC1, SIGLEC5, SLAMF1, SLC44A1, SLC4A1, SPN, TFRC, THBD, THY1, TNFRSF10A, TNFRSF10B, TNFRSF10C, TNFRSF10D, TNFRSF11A, TNFRSF12A, TNFRSF13B, TNFRSF13C, TNFRSF14, TNFRSF17, TNFRSF4, TNFRSF8, TNFRSF9, TNFSF10, TNFSF11, TNFSF13, TNFSF13B, TNFSF14, TNFSF4, TNFSF8, TSPAN7, VCAM1
